Paper: PMC3465795
Gene lists read by software from the paper's tables and supplementary files (Rummagene). Names were converted to human gene symbols, whatever the organism studied; row order is not kept.

Column: humu0033-1340.nxml--Gene
Caption: biological information of DNA variations in the Mendelian AD genes APP, PSEN1, and PSEN2 (**Table 1**)  Genes Catalogued in the AD&FTLD and PD Mutation DatabasesAPPPSEN1PSEN2C9orf72CHMP2BFUSGRNMAPTTARDBPVCPLRRK2PARK2PARK7PINK1SNCA14
Genes (15): LRRK2 FUS CHMP2B SNCA PRKN PSEN1 C9orf72 MAPT TARDBP APP PARK7 VCP GRN PINK1 PSEN2
